Source: Rummagene, which extracts columns of genes from supplementary tables. Genes are given as human symbols even where the study used another organism, and not in the table's order.

Genes (12): IRF3, CASP8, ATM, COL1A1, GAPDH, ATP5F1A, CDKN1A, BAD, GSDMD, CASP3, BAX, CGAS
Column: jciinsight-10-192283-s075.pdf-2-Antibodies

Genes (12): VIM, RIPK1, FRZB, ARHGEF7, RIPK3, MMP9, SPP1, VCL, STING1, TUBA1A, TP53BP1, TP53
Column: jciinsight-10-192283-s075.pdf-3-MLKL

Paper: PMC12406735
